Gene lists read by software from the paper's tables and supplementary files (Rummagene). Names were converted to human gene symbols, whatever the organism studied; row order is not kept.

Genes (183): AHR, ALX4, AR, ARNT, ATF1, ATF2, ATF3, ATF4, ATF6, ATF7, BACH1, BACH2, BPTF, CDC5L, CEBPA, CEBPB, CEBPD, CEBPE, CEBPG, CREB1, CREM, CRX, CUX1, DBP, DDIT3, E2F1, E2F7, E4F1, EGR1, EGR2, EGR3, ELF1, ELF2, ELK1, EP300, ESR1, ESR2, ESRRA, ETS1, ETS2, ETV4, ETV7, FOS, FOSB, FOSL2, FOXA1, FOXC1, FOXD1, FOXD3, FOXF1, FOXF2, FOXI1, FOXJ1, FOXJ2, FOXL1, FOXN1, FOXO1, FOXO4, GATA1, GATA2, GATA3, GATA4, GATA6, GCM1, GTF2I, HIF1A, HLF, HMGA1, HNF1A, HNF1B, HNF4A, HNF4G, HOXA4, HOXA9, HSF1, HSF2, IRF1, IRF7, IRF8, JUN, KLF12, LEF1, LHX3, LMO2, MAZ, MEF2A, MEF2D, MEIS1, MTF1, MYB, MYOD1, MZF1, NFE2, NFE2L1, NFE2L2, NFIC, NFIL3, NFYC, NKX2-1, NKX2-2, NKX3-1, NKX6-1, NKX6-2, NR1H4, NR2F1, NR2F2, NR3C1, NR5A1, NRF1, PATZ1, PAX2, PAX3, PAX5, PAX6, PAX8, PBX1, PDX1, PITX2, POU1F1, POU2F1, POU2F2, POU3F1, POU3F2, PPARA, PPARG, REL, RELA, REST, RFX1, RORA, RREB1, RUNX1, RUNX2, RUNX3, RXRA, SMAD3, SMAD4, SOX9, SP1, SP2, SP3, SP4, SPI1, SREBF1, SREBF2, SRF, SRY, STAT1, STAT2, STAT3, STAT4, STAT5A, STAT5B, STAT6, TAL1, TBP, TCF12, TCF3, TCF4, TCF7L2, TEAD1, TEF, TFAP2A, TFAP2B, TFAP2C, TFAP4, TFCP2, TFDP1, TGIF1, TLX2, TP53, TRAF4, USF1, USF2, VDR, VSX2, XBP1, YY1, ZBTB18, ZEB1, ZFHX3, ZIC2, ZNF148
Column: 13073_2014_117_MOESM7_ESM.xlsx-TF_activity-TF_name

Genes (115): ADAMTS14, ADGRB1, ALDH6A1, ALDOB, ANKRD22, AQP1, ARX, ASIC1, BATF, BMX, C1QL1, CA4, CALCR, CASQ2, CAVIN2, CDCA3, CDK5R2, CENPE, CNIH2, COL7A1, CRHBP, CRYBG2, CSF2, CTLA4, CXCL13, CYP39A1, DDIT4L, DNASE1L3, DQX1, DRP2, ELAPOR1, EMCN, EMX2, EN2, ENAM, ENPP5, EYA1, FGF23, FGF5, FOXA1, FOXP3, FRMPD2, G6PC1, GFPT2, GJA5, GRIK3, H1-3, H1-4, H2AC4, H3C2, H4C5, HCAR2, HMGCS2, HOXB13, IFNG, IL2, IL27, INHBE, ITGA8, ITPKA, KCNN4, KIF20A, KREMEN2, LAG3, LAT, LTB, MAP7, MIA2, MYL3, NEB, NEIL3, NEUROD1, NKX2-8, NTNG2, OGDHL, OLIG3, OTP, PCK1, PITX1, PITX2, PLAC1, PLXNB3, PPARGC1A, PPP2R2C, PRDM8, PTPRH, PTPRR, RAB26, RRM2, SBSN, SERPINF1, SH2D2A, SHOX2, SIX2, SLC10A6, SLC12A8, SLC14A1, SLC18A2, SLC38A5, SLCO2A1, SLCO5A1, SRPX2, SST, TACR1, TEK, TNIP3, TNNT1, TSPAN7, UBE2C, VGF, VIL1, XCL1, XCL2, ZIC2, ZNF366
Column: 13073_2014_117_MOESM9_ESM.xlsx-diff_role-Unnamed_0

Genes (99): ABCG2, ADCY5, AGTR1, AJAP1, ALDH6A1, ALDOB, AQP1, AQP10, BMX, BSPRY, CA4, CALCR, CASQ2, CAVIN2, CD300LG, CHRM3, CMA1, CNTNAP5, COL21A1, CRHBP, CTSG, CYP39A1, CYP4A11, CYS1, DDIT4L, DDX25, DHDH, DIRAS2, DMGDH, DNASE1L3, EDAR, EDNRB, EMCN, EMX2, ENAM, ENPP5, F2RL3, FBXL16, FREM2, FRMD3, FRMPD2, G6PC1, GBA3, GJA5, GLP1R, GRIK3, HAO2, HBG2, HLF, HMGCLL1, HMGCS2, IQSEC3, IRF6, ITGA8, KCTD16, KDR, LRRC55, LYPD2, MAP7, MIA2, MLNR, MS4A2, MYL3, MYRIP, OGDHL, PCK1, PDE2A, PIEZO2, PKHD1, PLG, PPARGC1A, PTPRB, PTPRR, RASEF, SCN4A, SEMA3G, SLC10A6, SLC14A1, SLC18A2, SLC22A12, SLC27A2, SLC3A1, SLC44A4, SLC5A8, SLC6A18, SLC6A19, SLCO2A1, SST, SV2C, TACR1, TEK, TMEM252, TPPP, TRHDE, TSPAN7, VIL1, VIPR1, WDR72, ZNF366
Column: 13073_2014_117_MOESM4_ESM.xlsx-downregulated_genes-ID

Genes (168): A2ML1, ADAM8, ADAMTS14, ADGRB1, AIM2, AMH, ANKRD22, ARMC12, ARX, ASIC1, ASIP, ASPM, ATAD3B, AURKB, BATF, BIRC5, BUB1, C1QL1, C1R, C6orf118, CARMIL2, CATSPER1, CATSPERQ, CCNA1, CCNB2, CD7, CD72, CDC20, CDC25C, CDCA3, CDK5R2, CEACAM4, CENPA, CENPE, CEP55, CILP, CILP2, CNIH2, COL7A1, CPNE7, CRYBG2, CSF2, CST2, CTLA4, CTRC, CTRL, CXCL13, CYP2D7, DNAH3, DNER, DQX1, DRP2, ELAPOR1, EN2, EPPIN, EYA1, FBXO43, FDCSP, FGF23, FGF5, FOXA1, FOXM1, FOXP3, FSD1, GAL3ST2, GBP5, GFPT2, GPC2, GPR84, GTSE1, H1-3, H1-4, H2AC17, H2AC4, H3C2, H3C4, H4C5, HCAR2, HOXB13, IFNG, IL2, IL27, INHBE, ISL2, ITPKA, IZUMO4, KCNG1, KCNN4, KIF14, KIF15, KIF20A, KIF23, KIF2C, KLK14, KREMEN2, KRT4, LAG3, LAT, LBX2, LHX8, LTB, MAGEA3, MOCOS, MYBL2, NEB, NEIL3, NEUROD1, NKX2-8, NTNG2, OLIG3, OR2B6, OR8S1, OTP, PAEP, PAQR6, PDCD1, PDIA2, PGLYRP2, PI3, PITX1, PITX2, PLAC1, PLEKHS1, PLK1, PLXNB3, PPP2R2C, PRDM8, PSG1, PTPRH, PTTG1, PYCR1, RAB26, RAD54L, RDH16, RGS20, RRM2, RYR2, SAA1, SALL4, SBSN, SCNN1D, SEPTIN4, SERPINF1, SH2D2A, SHOX2, SIX2, SLC12A8, SLC25A2, SLC38A5, SLCO5A1, SPATA21, SPHK1, SPRR3, SRPX2, STYK1, TLCD1, TNFRSF18, TNIP3, TNNT1, TROAP, UBE2C, VGF, WFDC10B, WNT16, XCL1, XCL2, ZBP1, ZIC2
Column: 13073_2014_117_MOESM4_ESM.xlsx-upregulated_genes-ID

Paper: PMC4293006
